Paper: PMC8335545
Gene lists read by software from the paper's tables and supplementary files (Rummagene). Names were converted to human gene symbols, whatever the organism studied; row order is not kept.

Column: Table_1.docx-0-Patient_ID
Caption: Guangxi Medical University (approval no. 2019KY-E-097). Samples of six patients diagnosed with OS ( **Table S1**)  Click here for additional data file
Genes (5): ASPN, CTDSP2, FRZB, GDF5, MATN3
